Paper: PMC5927403
Gene lists read by software from the paper's tables and supplementary files (Rummagene). Names were converted to human gene symbols, whatever the organism studied; row order is not kept.

Column: ppat.1006980.s015.xlsx-primer_sequences-gene_name; ppat.1006980.s013.xlsx-RT-qPCR-gene_name
Caption: 30 sec at 72°C, followed by melting curve analysis. Primer sequences are provided in **S8 Table**  Primer sequences used in RT-qPCR.(XLSX)  Click here for additional data file
Genes (46): GBP4 CXCL3 IRF1 OAS2 CCL20 EFNA1 OAS3 OAS1 TNF NFKB1 GTF2B ISG20 TRAF2 PTGS2 CXCL11 PHLDA1 IER3 CDKN1A LTB RGS2 PLAUR EMP1 EPHA2 IL1A IL6 IFIT3 ISG15 HSPA1A IFIT1 MX1 DUSP6 BCL3 CCL2 NFKB2 CXCL2 TNFAIP3 ITGA2 IKBKE IFNA1 IL11 MT2A EGFR CXCL10 CXCL1 DUSP1 CXCL8

Column: ppat.1006980.s011.xlsx-iRegulon-transcription_factor
Caption: Most affected were IRFs and STATs, but also RELA, SPI1, and FOS (S3C Fig, **S4 Table**)  Results of upstream regulator analysis.Number of genes regulated by transcription factors, identified with iRegulon as upstream regulators.(XLSX)  Click here for additional data file
Genes (8): IRF8 SOAT1 IRF4 IRF3 FOS SPI1 RELA STAT3

Column: ppat.1006980.s008.xlsx-AP-MSMS_data-Gene_names
Caption: equally well enriched in M and ML precipitates (Fig 1A and 1B, S1A Fig, **S1 Table**)  Interactors of THOV ML protein compared to THOV M.THOV ML-HA and THOV M-HA were overexpressed in HEK293 cells. Precipitates of HA-tagged baits were analysed by AP-MS/MS. Presented are LFQ intensities after imputation and Welch t-test comparisons of M and ML precipitates.(XLSX)  Click here for additional data file
Genes (245): LUC7L3 UBTF TUBB4B HSPA9 PCBP1 RPL8 ARPC2 PRDX1 DHX9 PUF60 RPS14 HNRNPUL1 TAF15 ACTC1 RPL26 H2BC13 PCMT1 TF RPL34 SYNCRIP HNRNPA1 GBE1 PPIA CAPN15 RPL35 H1-0 RPL21 CLTC HNRNPM ALDOA RPSA RPL30 EIF4A1 SRSF2 HNRNPF IGF2BP1 RPL27 H3C1 HNRNPR EIF3A CALM1 RPL11 PRPF8 SNRPC MMP2 PHGDH SNRPD1 DDX5 TRA2B RPL3 RP9 FAU CCT7 RPS26 EIF3F OR3A2 NKAP RPLP1 PVR EWSR1 FBL RACK1 RPL10 SFPQ YAE1 NME1 ALYREF SNRPD3 RAN RPL17 RPL38 SNRPB CAPRIN1 LDHA DDX21 LGALS1 SRRM1 RPS23 NKRF SUPT16H HSPA1A SPTBN1 EIF3I H2AC6 HSPA8 EFTUD2 ACTA2 RPS21 PABPC4 SRP14 ENY2 ACTB EEF1A1 HNRNPA2B1 HNRNPAB SNRNP200 EEF1G U2AF2 ILF3 MACROH2A1 RPS4X ACTR2 TFG SRSF3 YWHAB PGAM1 GNB2 GTF2B H2AZ1 TCP1 SRSF7 RPL18 RPS15A HSP90AB1 HNRNPD LUC7L2 RPS17 HNRNPDL RBM39 DDX41 NAP1L1 CAV1 RPL36 TFRC RPL5 RPS13 HSP90AA1 RPL28 RPL4 DARS1 GPATCH8 TUBA1B RPS2 RPS27 EIF5A RPL31 RPS25 RBBP7 CDC5L ARL6IP4 RPS8 YBX1 PDCD6 G3BP1 BANF1 TMEM263 NONO SNRPF RPS6 RPL7 RPS20 DDX17 RPS29 RPS18 FLOT1 TUBB DHX15 FUS LOX EEF2 HP1BP3 PPP1CC ERH ACLY PDIA3 RPS19 TRIM21 RPS9 RPS15 PCMTD2 RPL22 CORO1C GSTP1 NUCLEOLIN PCBP2 YWHAE RPL13 RPLP2 RPS24 RPL23A RPL18A RPS10 HNRNPH1 HSPD1 CCDC80 RPN1 EEF1D SRSF1 ARGLU1 EEF1B2 PRPF19 TUBB3 PNN SMC6 ENO1 H4C1 TPI1 GAPDH RPL19 RPL24 RPL15 TPM3 RPL7A RNPS1 RPS11 HMGB1 ILF2 MTAP FAM133B ARPC4 SRRM2 TNNI1 RPS3 RPL27A RPL6 KRT6B NPM1 TXN ACTR3 HNRNPK RPL9 LGALS3BP DDX3X RPS7 RPL12 VCP HSPA5 RPS28 RPS16 CNTRL CCT2 RPL14 RPS12 HNRNPU MYL6 PFN1 KPNB1 PDIA6 DDX1 SNRPD2 RTTN SUB1 PLS3 RPL23 RPL10A
